Source: Rummagene, which extracts columns of genes from supplementary tables. Genes are given as human symbols even where the study used another organism, and not in the table's order.

Genes (95): SNX3 HLA-DQA2 COTL1 TMEM154 HLA-DQB2 DENND1B TMSB4X PKIB IL32 UBA52 HLA-DRB5 LIMD2 FAU NPM1 EPB41 GABARAPL2 EEF1A1 CPVL DAPP1 CKLF PMAIP1 NET1 CD74 NDRG2 HLA-DPA1 HLA-DRA BLOC1S6 BTF3 CYTIP EEF1B2 NIBAN1 ELOVL5 PTPN1 ATP2B1 HINT1 SPINT2 HLA-DQB1 GSTP1 TMSB10 SYNGR2 CXCR4 SAMHD1 CNN2 CDC42SE2 TUBA1A ITGB7 HLA-DPB1 CD52 GPAT3 RACK1 IL16 MAP3K8 NAP1L1 CCND2 CST3 S100B KIF2A ARF6 SLC38A1 ARHGAP5 IL7R PAK1 DUSP5 CRYBG1 GDI2 SNRPD2 CD226 RAB29 CST7 CD3D P2RY10 RGS10 ATP1B1 STK17A BASP1 PTMA HLA-DOA SUB1 CPNE3 DUSP4 CD2 TUBA1B IL18R1 HLA-DQA1 HLA-DRB1 RHOF BIRC3 ARL4C PTPRCAP IL2RG TPT1 SRSF5 PABPC1 PPA1 STK17B
Column: 41467_2021_25860_MOESM11_ESM.xlsx-cDC_UP-Unnamed_1
Caption: The top GSEA hits on both gene lists distinguished cDCs and pDCs (Supplementary Data **9**)  Supplementary Data 9

Genes (98): SSR4 OFD1 SRP14 GPATCH11 ERN1 ZDHHC17 IFI44L POLB SOX4 GNG7 UGCG TRAM1 RASD1 AHI1 BLNK IRF8 CTSC SUB1 TSPAN13 APP SLA2 PLP2 CDCA7L FCHSD2 MZB1 PDIA4 SLC20A1 PLEK TM9SF2 TPM2 ITM2C CCDC186 MAPKAPK2 BCL7A COMMD6 PPM1K NOPCHAP1 GAPT JCHAIN SEC61B KCTD5 SNRPN DCK ADA PRXL2A ERP29 SIT1 BCL11A SLAMF7 HSP90B1 DNAJA1 CXXC5 ALOX5AP HIGD1A CD164 SEL1L3 SPCS1 PARK7 NPC1 TXN SELENOS CCDC50 IRF7 SMC6 SLC38A1 PPP1R14B GZMB SPCS3 SELPLG TNFRSF21 LTB ANKRD12 PPIB DUSP5 CYB561A3 KIF20B UBE2J1 HERPUD1 COBLL1 MPEG1 PLAC8 IDH3A SELL FAABTP NUCB2 TCF4 STMN1 STRBP CLIC3 SFT2D2 C12orf75 TRAF4 CD2AP PRKCB SAP30BP HINT1 PTPRS MYL12A
Column: 41467_2021_25860_MOESM11_ESM.xlsx-pDC_UP-Unnamed_1
Caption: The top GSEA hits on both gene lists distinguished cDCs and pDCs (Supplementary Data **9**)  Supplementary Data 9

Genes (1179): MTF2 HADH BAZ1B RAB8A SSRP1 GTSE1 MCM5 UQCRH HINT2 TIMM13 MCUR1 TOMM5 BLM ADD1 HSPE1 TPST2 GYG1 PCNT NMI AKR7A2 RNASEH2C FGFBP2 LIMS1 ANXA2 FAM32A CEP78 DNMT1 CBX1 TDP1 MAP4K4 RNASET2 SRSF3 ACTR1A HMGXB4 SGTA EEF2 ATP1B3 CORO1A TOP1 ACTG1 GTF2A2 NELFE QTMAN HNRNPAB TRAIP VIM UQCC2 PABPC4 LTB TYMS HMGN1 KIF14 DHX15 CENPU POLR1H BIN1 GTF2F2 PTMA PRPF40A NAMPT ATP5F1B ATP5MG BARD1 SH2D1B MRPL13 PHACTR2 ZC3H4 KIF2C PLEK ATP5MC2 SEC11A NCR1 HIKESHI EIF4E2 JPT1 CENPF TFDP1 NUTF2 COX5A AGTRAP SUPT4H1 MYL12A CFAP20 CLTA HADHA CDKN2A COX6C HPRT1 GHITM H2BC17 CDCA3 SMC2 ACOT7 UBALD2 SNRNP25 ZBTB38 PIGK ARPC2 KIFC1 PKM POLR2L LMAN2 TXNIP TIMM17B EIF2S2 HSP90AA1 PSMB3 YEATS4 ELOB RAD50 SRSF1 SNF8 LARP7 POLR2H SHMT2 CENPE MRPS9 MRPS6 MED7 SNRPG NHP2 CAPZA1 MCMBP GTF3C6 ARPC1B POLA1 CCNB2 PHTF2 NUCKS1 SNRPB2 KHSRP ZNF706 MRPS35 MAGOHB KLF2 SLC25A5 LRR1 DYNLL1 PSMC3 RBMX ABCF1 DDX1 SMC3 TCP1 DNAJC9 HAUS1 SPOCK2 ROMO1 LMAN1 SFR1 VMA21 MRPL27 SHCBP1 PGRMC1 ZBP1 SPATS2L ABT1 COX7B LDHA SYNCRIP PI4K2B ADI1 PRKAR1A ANKRD36C EEF1A1 CDC7 EIF3J TIMM10 TXNL4A SPAG7 NUDT2 SERF2 INPP5K ICMT SOD1 EID1 ACADM NDUFB2 PSMD11 CAP1 UBE2L3 CHD9 TAOK1 EIPR1 NDUFAB1 GALNT11 TXN KDELR2 BATF ACTB AURKA CHMP5 STAMBP EXOSC8 RAD51 KNSTRN FABP5 LGALS9 BUB1 TPT1 PSMG1 CKS2 RMDN1 TIMM17A TCF19 CNIH4 COMMD1 U2AF1 MRPL47 RAD51AP1 USP1 BPTF DCTN3 MSH2 MRPL28 SSR4 PFDN1 KLF13 NTAN1 NAA15 CFL1 FRG1 MKI67 NSL1 RTCB MAD2L1 ECT2 H4C8 PSMD5 PAFAH1B3 WBP4 COMMD8 TMEM106C GGH ENSA RRM1 PPP1R18 MGME1 MRPL23 CCDC28B ANLN LSM6 SRPK1 HNRNPA2B1 DTL HNRNPU CENPH MDFIC PAG1 CDKN2D PIN4 SMIM7 KLHDC2 POLD3 TUBA1C YWHAE SPC24 FIBP SF3B6 UROD SP1 CCT5 BIRC3 COPS3 BANF1 NIFK TMX1 SMC1A TTF2 SNRNP40 TTK APIP CCDC167 ACTR2 SIVA1 PCBD2 DNAJC11 HNRNPF H2BC9 CCDC34 MAPK1 H2BC14 DEK GOLGA4 CHD4 RSAD2 PRDX4 HPS3 TRAPPC1 INIP MPHOSPH9 RTF1 HNRNPD HELLS LSM2 BRIP1 PDCD10 PIN1 KIF15 P2RY10 CR2 TCERG1 CDC123 EIF3L RB1CC1 NAA38 ZWINT CLSPN H3C4 TBC1D4 RABL6 CCT6A NFYB H2BC11 ESCO2 MNAT1 ECI1 MAPKAPK2 MRPS16 HMGA1 SET EPSTI1 HDGF DLGAP5 HSBP1 CCNE2 CLEC2D YWHAG DUSP11 MRPL44 SKA2 CDK5RAP2 COX17 PDCL3 MIEN1 TACC3 RAD21 MCM2 SNRPD1 CDK2 CCR1 IMPA1 TMEM167A GMNN RBM17 MRPL51 UBE2N SERBP1 UBR7 FANCD2 SELENOT NUF2 CACYBP CD300A LBR COPB2 STK24 GMPS TCF7 EIF4EBP1 MRPL40 ATP6V0D1 RAB37 CCP110 DPM3 GPR183 NCAPG2 GALNT12 RACGAP1 CENPK PSMG2 SUB1 CPAP RASGRP2 MZT1 SUPT16H OSTF1 ATP5PO DNAJC15 XRCC6 AKNA ZDHHC12 MT1E NUCLEOLIN HLA-DQB1 TOX NOP10 PSMB2 ORC6 SP110 DBI OASL SZRD1 NDUFV2 DR1 IDI1 YWHAH SFXN1 CCT3 MIS18BP1 DGKA ETFA H4C5 RAB11FIP1 ALYREF MRPS34 CDCA7 PRKDC HMMR DDX39A RGS10 UBA3 EIF4A3 UBE2C PTTG1 CARHSP1 H4C1 PLK1 SPN RFC5 TARS1 HLA-DRA VPS26A DECR1 CENPQ IMMP1L NCAM1 CDCA7L RRM2 TIPRL VDAC3 CYB5B CRIPT KIF18A KLRF1 FCGR3A APOL2 RINL CDC6 CSNK1G3 HNRNPC SFPQ FUNDC1 WDR1 FH GGCT ERH ATP5IF1 SNRPC MCTS1 POP4 HPF1 CCNA2 CBR1 DNAJC7 C1orf21 OGDH STOML2 DCLRE1C MAF TIMELESS UBE2E1 TALDO1 RANBP1 XPNPEP1 THEMIS UBE2A SAE1 ATAD5 CCDC50 SRSF2 STAU2 SLC20A1 COXFA4 ZCCHC17 OAS2 NDUFB1 SENP1 ACAA2 CENPW CSRP1 C21orf91 RBX1 BTN3A1 BRCA2 DYNC1LI1 CBLB NME1 LAMTOR3 MAGOH CEP55 COA5 EEF1B2 MDH1 MTREX CYCS LEF1 FLII MRPS14 POLQ MRPL12 RUVBL2 MYL6 MTCH2 NDUFS6 SMS CISD3 CD8B PMAIP1 EXOSC3 CALM3 KPNB1 AP1S2 RUVBL1 MCM6 RBBP4 AURKB MRPL54 HNRNPR MRPS12 RFC2 CIAO2A GNG5 HAT1 PSMD1 CPSF2 CHCHD2 CHEK1 SMARCAD1 RBBP7 ECHS1 GTF2H1 DNAJA1 SUZ12 RAD23B ACTR3 SNRPD2 ANP32B MX1 IFNG MSH6 CDK6 NUDT1 RALY TSEN15 HDIP1 AP2S1 PTRHD1 TEX30 S100A4 EIF4G2 POP5 CALM2 LSM4 UBE2V2 SUGP2 DENND1B CD38 SH3BP5 IRAG2 GBP2 AGTPBP1 PSMC1 RNPS1 LNPEP PLGRKT ITCH PIM2 GNPAT ARHGDIB MELK SNRPB CKAP5 KIF23 HSPD1 CDK4 RBM8A STIP1 KIF11 EFHD2 ADK PHF19 FARSB PLAAT3 HDDC2 GPANK1 PSMB6 EZH2 XRCC4 CLPTM1L GNAS APOBEC3H ASPM COX6A1 SGO1 MCM7 CCNF DAZAP1 JAK1 OXNAD1 SLIRP KIF5B NDUFS4 MAD2L2 LPAR6 TFAM FANCI CISD2 FAS SDHB FEN1 DYNLT2B TRIM24 PSMB1 SELL IPO5 CTDSPL2 COX6B1 PSMA5 POLR2G COMMD4 NOP56 COX5B POLR2K HMGCS1 DBF4 CCDC14 IFI27L1 ACAT1 ATP5F1C NOSIP CHCHD1 CEP295 CENPN COX8A CENPM PRG3 THOC7 PLK4 NUP62 KPNA2 SNRPF VDAC1 PARPBP SFT2D2 BRCA1 NDUFA2 ARPC3 H2AC20 PAICS NINJ1 NCAPG OAS1 IL7R UBL5 ARHGAP11A CKAP2L SUPT20H H2AC11 LY6E IKZF2 NABP2 SRA1 CD247 DYNLL2 SKA1 MPC1 NEIL3 RAB8B PLSCR1 NDUFB6 H1-5 PCMT1 SERPINB1 MFAP1 CDCA8 RIPK1 RBM42 CDK1 MTMR6 PSMB8 RNASEH2A CASP2 NDUFB4 NSD2 COX20 FBXO5 SETD3 LUZP1 PNKD LIG1 PSME3IP1 ARPC5 TAGLN2 ILKAP POLR3K HACD3 SNRPA HSPA5 CYB5R4 RASSF1 FKBP1A DUSP12 TIGIT PSMD14 NCAPH2 TPRKB E2F2 PIK3IP1 MCM4 HK1 H2AX TPM4 PABPC1 COA3 H2AC8 HSPA8 CD4 CDC5L ICOS EBP ANP32E UFL1 TK1 CD59 RHOC H2AZ1 ITGB3BP PFDN6 ITGA1 INCENP COMMD7 PPP1CC GMFG STK39 SLAMF1 CYLD LIN54 HIRIP3 EIF3E SATB1 RNF34 PFDN2 NASP ZFP91 DLD ZWILCH UHMK1 CTNNAL1 KMT2C UQCRQ DCPH1 SNRPD3 PMVK COA6 FERMT3 CDC20 PRDX1 CYC1 ANAPC11 TMEM165 PLAC8 ITGAE CTSD NDUFA6 MRPL11 CEP152 XPO1 JUN FUBP1 PARK7 PSMA7 TMEM258 FMR1 TOPBP1 RFC1 TGS1 XRCC5 H2BC12 FSAF1 THOC3 UTP6 H3C2 CBX5 DPY30 MATK TTC14 TBCA CENPP VRK2 LAP3 TUBB4B LRRCC1 PRPS2 SLBP XCL1 CDKN2C CEP63 SF3B3 LGALS1 BCL2 ELAVL1 TCEA1 CD72 STIL SEC14L1 MANF CS GPX1 KIF20B GNPTAB NONO TMSB10 ASF1B DPM2 PRR14L C4orf33 COA1 PPIA PARP1 PIM1 SLC44A2 RCC1 DIAPH3 UBE2T BOLA3 RAD18 RCAN3 MTCH1 PPP4C PRC1 NUDCD2 RABIF SREK1 TOP2A STAG2 INPP5D GDI2 POLE4 LRRFIP1 DTYMK CWF19L2 FDFT1 XCL2 RHEB FCER1G SNX5 VAMP5 ARL3 PRR11 TXK THRAP3 ABCB1 PSIP1 BORA RRP1B SLC25A3 KNL1 RGS1 MRPL52 IMPDH2 PICALM SQOR WDR76 MDM2 MTHFD2 FUNDC2 TRADD VBP1 MRPL17 CCDC82 ERLEC1 NR3C1 CKLF SAT1 FGR UPF2 TUBG1 CSE1L MARK3 VTA1 C22orf39 PRELID1 HSPA4 ILF2 MND1 YY1 TROAP DDX17 BBLN MPDU1 DEPDC1 KIF4A HSPA14 CCDC47 MYL6B PBK C21orf58 DYNC1I2 NUDT21 MRPL14 TPX2 NDUFA1 USP39 STARD3NL RAN CGAS TEX10 G3BP1 GINS2 PGK1 ERI1 AKIP1 SH3KBP1 DHFR CCAR1 BUB1B MED19 ATP5MC3 G2E3 E2F8 HNRNPM RHNO1 HSH2D CREM ARID5B NRDC PTP4A2 ADGRG1 H2AC14 IFI44L HJURP RHOA SQLE NDC80 RDX C1QBP SORL1 ATG5 RAC1 SMC6 DTX3L PFDN4 ARPC5L IFITM3 SPC25 HLA-DMA MIS18A BIRC5 KIF22 CDCA2 ARMC1 COG4 TUBB1 MPG SRP14 BRD8 RGS21 NDUFB9 HMGB3 CNOT1 MCM3 ILK RTN3 MCM10 EHMT1 H2AC17 CCT8 CTCF ANAPC15 DCUN1D5 BCCIP ARL6IP6 MRPS18C H2AZ2 RAD51C ENY2 SAR1A CCNB1 ATP5PB RNASEH2B H2AC16 NDUFA12 H3-3B ATP5MJ MRPL22 CPSF3 MPHOSPH6 ARHGAP11B H2AJ PPM1G SRSF9 LDHB SKA3 CCT7 FAM111B PDIA6 ATP5F1E PSMA3 OSTC SNX2 CCDC18 LIMA1 VPS25 VPS29 RFXANK GEN1 WDHD1 MBD4 FADS2 NDUFA13 NCAPD3 COPZ1 CLIC3 CDCA5 NUDT5 ASF1A MRPL58 MXD3 SPTBN1 BLOC1S1 NUSAP1 ATP5PF APPL1 SPDL1 STAMBPL1 POMP PCNA CSNK2A1 KPNA3 CLTC MRPS18A MZT2A AQP3 PPP1CA PYCARD CXCL13 LSM3 MED31 ING2 EMB MAN1A2 ATAD2 N4BP2 EXOC5 CIAO2B PSMB7 SGO2 KLRC1 ADAM8 ACSL4 EIF2S1 MEA1 DOCK8 GNAI2 PA2G4 DCAF13 PPP2R3C ATP6V1D DPM1 BTG3 NUP107 TMEM123 CEP57 MACROH2A1 ZC3HAV1 TPI1 TPGS2 YBX1 NDUFB11 FXYD5 ACAT2 COPS4 PLEK2 BUB3 MRPL39 FKBP3 AKR1B1 SRP9 HLA-DQA1 TMEM126B CHORDC1 VRK1 DNAJC8 ATG3 FDPS PRDX5 HSD17B10 HAVCR2 ASCC3 BHLHE40 ACTL6A TPM3 MOV10 KATNBL1 EIF4E TMOD3 IFIT3 TXNDC17 IFI27 TC2N NCAPD2 METAP2 TRIM59 ZCCHC9 TIMM8B ZNF207 NMT1 TUBA1A PGAM1 CHAF1A PRDX3 WDR83OS TSG101 PPA1 RFC3 MTHFD1 EDARADD RBBP8 UTP11 RAB33A PRIM1 PSMC6 GLIPR2 SNRPE DCTPP1 TMED5 PSMA6 ATP5MF TGFBR3 UCHL5 HNRNPK MYCBP LMNB1 NCAPH HMGN3 DUSP21 ZCRB1 HAUS2 BRI3BP PCLAF UBE2Q1 ATIC OSBPL9 STAG1 CANX NUP85 IL6ST YAF2 KHDRBS1 DNPH1 ENO1 TXNL1 CDKN3 CMTM6 CIP2A CISD1 CKAP2 LSM5 ELOC ATF6 MTPN HSD17B12 CEP97 ARPP19 ACLY PDHA1 NDUFB3 PDZD11 CALR CMSS1 ISY1 LYRM4 LAGE3 COX7A2 SRSF7 TSLIG3B CBX3 RFC4
Column: 41467_2021_25860_MOESM6_ESM.xlsx-Sheet1-Unnamed_0
Caption: unsupervised analysis of the T/NK cluster (Fig. 2a, b), and calculated the proportion of CD**4**  Supplementary Data 4

Genes (1362): TRADD PRDX5 RBBP8 PABPC1 MTHFD2 COMMD7 GPANK1 VBP1 POLA1 MCM5 SAMD9 CLIC3 DNAJC15 CACYBP KIF15 UBE2E1 MDM2 TMSB10 IFITM1 LAGE3 PTRHD1 MARK3 SNRNP40 SFR1 CS SGTA EMB NDUFAB1 CCNA2 ANAPC15 RNASEH2C C4orf33 NCAPD3 FOXN3 DDX17 APOL6 NDUFA2 NAA38 LBR CDKN3 SRP14 GNPTAB DNAJC1 HNRNPR KHDRBS1 KLF13 NDUFS4 PKM DTX3L GGH LTB LRR1 POLD3 TMEM258 TSG101 ZCCHC17 TRA2A PTPN4 SNX5 KIF20B EXOSC3 RUVBL1 DNPH1 GBP2 TSEN15 MZT1 LMAN2 HMGXB4 AP1S2 BLOC1S1 SPOCK2 GBP4 CD4 ALYREF POMP GNG5 MRPS18C ECT2 ICOS CENPQ ZCCHC9 RINL RAB29 WDR1 PSME3IP1 CCNB1 ECI1 HLA-F POP4 PYHIN1 LARP7 MCM10 SDHB ILF2 SMS CDC7 H4C3 ATAD5 TUBB SLIRP STK39 DNMT1 SET BRIP1 EVL SAE1 CREM COG4 SFT2D2 C12orf75 CD44 H1-4 CCL4 SRSF9 SLBP SAT1 IQGAP1 SYNCRIP KATNBL1 TC2N IL2RB PPP1CA ADGRG1 HSD17B10 CLEC2B RDX EBP NUP107 OSTC SH3KBP1 ELOC IFIT3 ITGB2 CTSD DTL ASPM PA2G4 JAK1 PDCD4 NUCKS1 IFI27L1 MRPL22 LGALS1 RAB33A RAB37 MDH1 MPHOSPH6 POLR3K MRPL44 CCR5 ZBTB38 CEP55 DOK2 TMSB4X BHLHE40 SUGP2 SMC6 POLR2G DYNLL1 SFXN1 MEA1 TMPO ATP5F1E RTN3 TMED5 PPP1R18 APOBEC3C MTCH2 MKI67 BST2 MCMBP C1QBP FKBP3 PAFAH1B3 OASL PRKAR1A TMEM167A NME1 EEF2 MX1 HSPA5 SEPTIN7 CALR PSMB8 ITGA1 KLRB1 H2AC20 PSMC3 CXCR4 MPC1 CYRIB NONO ANXA2 SMIM7 BAZ1B VDAC3 ARL6IP1 MCM2 TXNIP CLIC1 H2AC8 PLAAT3 ACTR1A XRCC5 HLA-B HNRNPD TTC14 ESCO2 BANF1 NFYB CXCR6 MYCBP ADK MYL12A ATP5PF CEP295 CFAP20 FBXO5 FCGR3A FGFBP2 CCNE2 UBE2V2 DUSP1 RASGRP2 CYLD SZRD1 ISY1 CLSPN COA1 HMGB3 SRSF3 GOLGA4 BRI3BP SHMT2 NIN CENPW ATP5PB C22orf39 SAMD9L NCAPH CHD4 TGFBR3 TIGIT AKR1B1 EIF2S2 BCL2 SLC44A2 KHSRP SUPT4H1 CCDC47 IMPA1 FAS NOP10 HNRNPM IPO5 PSMC6 CLTA DYNC1I2 GTF2A2 DDX1 RBX1 PLAAT4 ILK HMGN2 YWHAH CKAP2 UQCRQ PGRMC1 SUZ12 TMEM106C CDCA2 SETD3 UBR7 APIP BIN1 TMOD3 GBP5 TK1 NDUFB3 RAD18 PSMB7 MRPL27 DCAF13 CKAP5 MRPL39 LSM2 CASP2 SSR4 TTF2 COPB2 RAB11FIP1 ERLEC1 PGAM1 TAOK1 CKLF MRPL17 RALY RNF213 RFC4 PIP4K2A CDC123 PTMA CPNE1 STAU2 ARID5B LYST LCP1 HIRIP3 SNRPG ACSL4 THOC7 PRF1 PIK3R1 HPF1 H3C4 CD8B EHMT1 CDK6 IKZF2 PPIA NUSAP1 NDUFB9 WDR83OS TCEA1 CCT6A FABP5 CEP63 FUNDC2 MRPL12 CHCHD1 TOPBP1 DUSP4 NOSIP TMEM123 ADAM8 RUVBL2 GNAI2 OAS2 FIBP GLIPR2 CCT5 SUB1 TFAM ARPC5 TIMM13 SMC2 CCDC14 HIKESHI POLE4 MFAP1 CCDC18 ENSA CHCHD2 CHEK1 RRM1 COX7B CYB5B MRPL23 SFPQ SNRPB PSMA7 ARHGAP11B CHAF1A YAF2 TPGS2 MND1 BIN2 KIFC1 CENPU LPAR6 SEC11A JUN CD8A PCNA KAT6A SAMD3 SNRPF RHNO1 HNRNPAB NCR1 STOML2 TBCA NFKBIA TARS1 VPS29 IMMP1L MIS18BP1 H3C2 EIF4EBP1 ASF1B CISD3 FMR1 TCF19 MRPS18A MSH6 DCLRE1C CEP152 HADH MCM4 YEATS4 ATAD2 ID2 ZBP1 PFDN2 BRCA1 DNAJC8 UFL1 GNPAT THOC3 KLRD1 RTCB UBE2L3 CCDC167 NUDT5 TAGLN2 TFDP1 PARP8 PDCD10 GZMB CTSC H2AX TIMM17B BTG3 ARPC3 TTK VRK2 CBX5 PTPRCAP SERBP1 HLA-DPB1 NTAN1 G2E3 ACTL6A CNOT1 RBM17 SF3B3 PLEK EPSTI1 UBE2L6 H2BC9 PRDX4 MSN ERI1 ACTG1 CENPN TIMM8B LMAN1 OSBPL9 NUCLEOLIN NR3C1 HMGB2 H2AC14 CYC1 LIMA1 RB1CC1 EIF4E RFXANK FANCI UQCRH GMNN MT1E PTPN22 HLA-DMA BRD8 GYG1 RFC3 CDCA5 COX5B INIP PPP4C SGO2 CDCA7L TYMS CST7 H2BC12 CCDC50 CCL5 HACD3 ORC6 SF3B6 DBF4 GSTP1 PHACTR2 CBX3 IFI44L ARMC1 PHTF2 RNASEH2B CIP2A RNF34 UBE2N SMC3 PTPRC MRPS35 METAP2 PPP2R3C COPZ1 ENO1 GBP1 BCCIP DDX39A BARD1 DHX15 DR1 DNAJA1 GNLY KIF4A DPM1 SRPK1 KIF23 CRIPT LMNB1 EID1 LY6E OAS1 RBM42 ABCB1 CDCA3 TPI1 CENPK TRAIP SNRNP25 CDC20 MGP CEP97 COPS4 H4C8 PDIA3 ELOB SLAMF6 SYNE1 ABCF1 SOD1 CKAP2L RRM2 PSIP1 ASF1A PIK3IP1 CEP78 H1-2 ZNF207 GAPDH CCT3 ATP5F1C INCENP TIMM10 PRR11 STOM DUT VDAC1 KNL1 HADHA ATP5MC3 LNPEP GPATCH8 XPO1 IDH2 SHCBP1 FAM32A CTCF KDELR2 ARL6IP6 PLAC8 CDKN2D DNAJC9 TXNL4A H2AZ1 ABT1 MIS18A TGS1 STAMBP CDCA8 PCLAF PRR14L VPS25 SNRPC PSMA5 CEP57 SRSF2 STAG1 NDUFV2 LGALS9 LSM3 IMPDH2 CBR1 INPP5D TLN1 RCAN3 COMMD8 PRC1 SRSF7 PRIM1 RABAC1 ATG5 BZW1 MANF TYROBP LAMTOR3 POLR2H S100A4 TALDO1 ATP5MJ NUDCD2 MACROH2A1 MTF2 HLA-DRB1 ANP32B ATG3 NUP85 LIN54 STIP1 YWHAG OGDH NSD2 DHFR PARP14 NCAPH2 SLAMF7 BLM CCP110 SNX2 MYL6 TXN H2AZ2 PHF19 CD7 NEIL3 CD59 LRRCC1 KIF2C PABPC4 CHORDC1 OXNAD1 MIEN1 RAB5IF SQOR PCNT HSPD1 SNRPE COX6A1 DAZAP1 PSMG2 SNRPA APPL1 MTREX HDIP1 SUPT20H SKA3 PIN4 MLLT6 CDKN2A BATF CPAP IFITM2 NABP2 NDUFA12 MDFIC HMMR NDUFB4 C1orf21 ACTN4 CDK1 ZWINT FRG1 NDC80 COMMD1 CFLAR SLAMF1 P2RY10 ANKRD36C DPM2 NUP62 ASCC3 CIAO2A VRK1 HLA-DQA1 DBI NDUFS6 GDI2 CPSF3 TERF2IP HSPA4 WBP4 WDHD1 TSLIG3B SP1 COX6C QTMAN PPA1 ACADM H4C1 MRPL47 ZC3HAV1 TCF7 KIF14 DNAJC7 HPS3 H2AJ COMMD4 KIF22 XCL1 MT2A DYNLT2B WIPF1 RACGAP1 PYCARD AKR7A2 PMVK SH2D1A CSE1L UTP6 SH3BP5 FSAF1 PSMB3 NCAPG HMGA1 AQP3 NDUFB1 STARD3NL PSMB2 COTL1 PDCL3 BUB3 UBE2C MOV10 ANAPC11 KMT2C COX20 PDZD11 DLGAP5 PAG1 COA6 ERH CNOT6L TAP1 CHMP5 XPNPEP1 SQLE HLA-C ACTR3 HMGCS1 RAD23B PICALM PBK IL7R TXNDC17 RIPK1 CYCS TOMM5 RNASEH2A TMEM126B HMGN3 AURKB JPT1 LUZP1 NCAPG2 PRDX1 EEF1A1 GIMAP4 TCERG1 SLC20A1 MPHOSPH9 FUBP1 MAPKAPK2 RAD51AP1 COX7A2 FCER1G NDUFA1 CXCL13 RNASET2 XCL2 FH NRDC MRPL51 CD300A MNAT1 MRPS34 CENPP EDARADD SGO1 EIF3L COX6B1 MED19 PSMD11 TPM4 LEF1 RUNX3 AGTPBP1 STIL RSRC1 C21orf91 DCTPP1 WDR76 PSME2 FIS1 AP2S1 ANP32E ARHGAP9 BBLN DPM3 MBP ATP5PO MCUR1 DYNC1LI1 VIM SNRPB2 COX8A USP1 MRPS6 SLF1 KIF18A EEF1B2 MAF CENPM AKIP1 ATP1B3 FUNDC1 DEPDC1 GHITM EIF2AK2 CD63 CD2 PIN1 SNRPD1 BIRC3 RRP1B NMT1 GZMH AKAP13 DENND1B GGCT IL6ST UROD SH2D1B MPG SORL1 CGAS DDIT4 CDC6 NUF2 ACTR2 RAD51C UBALD2 CD38 XAF1 JAML HLA-DQB1 CISD1 FANCD2 ILKAP PIGK BPTF CTDSPL2 RNPS1 CENPE KPNA2 RBBP7 POLQ UBE2A MRPS14 DEK RABL6 ATP5MG PDHA1 ZNF706 RHEB SPDL1 WNK1 SNF8 THEMIS RGS1 MRPL13 ATP6V1D PSMD14 ACTB GMPS KPNB1 HSPA14 FAM111A N4BP2 ATP5F1B HPRT1 NUDT2 RFC5 ACAT2 ZCRB1 SP110 H4C5 YY1 HAT1 ZC3H4 LDHB HMGN1 THRAP3 NIFK HSPA8 PSMA4 IFNG SMC4 LSM4 SLC25A5 LDHA DIAPH3 OSTF1 NUCB2 FKBP1A TPST2 HLA-DPA1 FGR IRF1 TRAPPC1 PRPS2 PSMB1 TAPBP COX17 EIF2S1 IFI16 BOLA3 HLA-G CCNB2 COA5 RAN GINS2 MTCH1 PRPF40A VAMP5 SRP9 SPC24 MRPL11 NCOR1 PLK4 LSM5 TIMM17A ADD1 TPT1 GMFG ICMT ACLY ITGB3BP TROAP LASP1 RCC1 MRPL14 MCTS1 AURKA TNFAIP3 ATP5MF ZFP91 CNIH4 PRELID1 SEC14L1 CIAO2B ALOX5AP MRPL58 PSME1 RHOA DUSP11 UBE2Q1 SPN ROMO1 CCNF PI4K2B DCUN1D5 APOBEC3H CISD2 DLD RTF1 PLSCR1 POP5 GZMA TMEM165 RAC1 MGME1 HLA-A RAD51 CSRP1 DUSP2 COPS3 HDDC2 TOP1 RBMX PTP4A2 GNAS LYRM4 RAB27A H3-3B EXOC5 PGK1 CSNK1G3 SKA1 PIM1 XRCC4 MAPK1 CCDC82 ARPP19 YWHAE ETFA SRGN TXK H2AC16 UHMK1 DECR1 TRIM24 NAA15 STK17A FAM111B MAGOHB TUBA1A ACOT7 MTHFD1 CENPF UTRN LRRFIP1 SPC25 DTYMK IFI6 APOBEC3G PFDN1 ING2 HDGF CDC5L VPS26A ARPC1B UBB DCPH1 CAPZA1 MZT2A ISG15 HAUS2 CDK2 STAMBPL1 MPDU1 TUBA1B FADS2 H2AC17 FYN PSMB6 CCT8 APOL2 PCBD2 RSAD2 CFL1 ADI1 PFDN4 SIVA1 PIM2 RANBP1 AGTRAP NDUFB6 ATP6V0D1 NKG7 ATF6 MRPL52 PLGRKT CLTC SREK1 ACAA2 GALNT1 ARPC5L F2R RAD50 SENP1 AOAH H2AC11 MAP4K4 U2AF1 ARL3 HSPE1 FDFT1 DYNLL2 HOPX RASSF1 BRCA2 ATIC C21orf58 HNRNPF MSH2 STAT1 RAB8B INPP5K STAG2 PPP1CC SPTBN1 LSM6 SYTL3 RGS10 H2BC14 NDUFA13 G3BP1 PNKD SPAG7 HAVCR2 CENPH PAICS RFC2 CBX1 POLR1H TRIM59 SSRP1 EIF3J COXFA4 FXYD5 CDCA7 GTSE1 MRPL40 CARHSP1 CALM2 POLR2L PAXX ARPC2 GTF3C6 PRKDC NMI PFN1 NCAM1 BTN3A1 NCAPD2 MRPS9 TDP1 GZMK ATP5MC2 HSH2D GTF2H1 TEX10 CALM3 MAGOH LAP3 LIMS1 PDIA6 HNRNPU CORO1A MBD4 MYL6B IKZF3 MELK PTTG1 TACC3 PSMA6 MRPL54 KLRF1 IFITM3 ZDHHC12 PSMB10 MAD2L1 HAUS1 SLC25A3 CLPTM1L HCST NELFE CDK5RAP2 CTNNAL1 CAP1 RAD21 KIF5B CCT7 HSP90AA1 TOX SKA2 CDK4 EIF4A3 DGKA IRAG2 USP39 POLR2K SATB1 FARSB TCP1 APMAP H1-5 SNRPD2 HELLS CCDC69 GZMM LYAR NDUFB11 KLRC1 STK24 UBE2T KLF2 CCR1 ZNF92 RMDN1 RBM8A ECHS1 MAN1A2 DCTN3 TPRKB TXNL1 COX5A PARPBP FEN1 NOP56 FERMT3 MCM6 HMGB1 TOP2A MCM3 ELAVL1 XBP1 SNRPD3 PCMT1 HSD17B12 SLFN5 PSMA3 EXOSC8 CYBA EIF4G2 TUBG1 PSMD1 UPF2 DRAP1 TBC1D4 MXD3 HJURP SMARCAD1 TUBB4B HNRNPA2B1 PRDX3 MTPN CCAR1 ARHGDIB BIRC5 ANXA5 UBL5 HK1 IFT25 NSL1 UTP11 HNRNPC KIF11 IFI27 RFC1 CBLB H1-3 IDI1 BUB1 CCSER2 STMN1 MAD2L2 SRSF1 GPR65 FLII ARAP2 XRCC6 LITAF CTSW SERPINB1 TPX2 MED7 CCDC28B CDKN2C PFDN6 UCHL5 MATK MYO1F KLHDC2 CWF19L2 BORA MRPS12 PSMC1 PLK1 TIPRL ACAT1 SRA1 CMTM6 ZWILCH RHOC SERF2 EFHD2 NASP CANX CPSF2 NUTF2 ITCH NAMPT ATP5IF1 SMC1A GNG2 TMX1 NUDT1 GTF2F2 GPX1 EIF3G NUDT21 DPY30 PARP1 KPNA3 SUPT16H NDUFB2 EIF3E PARK7 TIMELESS CHD9 MRPL28 PMAIP1 COA3 CMC1 RABIF CYB5R4 CKS2 ANLN RBBP4 EIF4E2 GPR183 LIG1 PPM1G HLA-DRA CSNK2A1 ENY2 E2F2 AKNA NHP2 NDUFA6 CD247 TPM3 EZH2 MED31 CLEC2D GADD45B BUB1B YBX1 CCDC34 ARHGAP25 KNSTRN MRPS16 MTMR6 H2BC17 UBA3 NAA50 UQCC2 PSMG1 TRIP12 VTA1 HNRNPK CD84 TUBA1C PSMD5 RGS2 E2F8 CD74 SELL HINT2 HLA-DRB5 ITGAL ITGAE SELENOT GEN1 RAB8A TEX30 H2BC11 FDPS EIPR1 VMA21 PSMB9 ARHGAP11A DOCK8 MCM7 CMSS1 SAR1A HSBP1 IFI27L2 SPATS2L
Column: 41467_2021_25860_MOESM6_ESM.xlsx-Sheet1-gene
Caption: unsupervised analysis of the T/NK cluster (Fig. 2a, b), and calculated the proportion of CD**4**  Supplementary Data 4

Paper: PMC8511044 (part 2 of 2)
